Paper: PMC13564821
Gene lists read by software from the paper's tables and supplementary files (Rummagene). Names were converted to human gene symbols, whatever the organism studied; row order is not kept.

Column: v1.xml-Table_2-Gene_ID
Genes (6): PRKAA1, PRKAA2, PRKAB1, PRKAB2, PRKAG1, PRKAG2
